Paper: PMC4549114
Source: Rummagene, which extracts columns of genes from supplementary tables. Genes are given as human symbols even where the study used another organism, and not in the table's order.

Column: pgen.1005433.s007.xlsx-S3_Table-Unnamed_8
Caption: by targeted resequencing were read by Sanger sequencing, where four synonymous SNPs were detected (**S3 Table**)  Sanger sequencing of uncovered coding regions in the 3.3-Mb CW-3 region.(XLSX)  Click here for additional data file
Genes (7): BARX1, BICD2, FAM120A, PHF2, SUSD3, WNK2, ZNF367
